Paper: PMC11169944
Gene lists read by software from the paper's tables and supplementary files (Rummagene). Names were converted to human gene symbols, whatever the organism studied; row order is not kept.

Column: Table_14.DOCX-2-Unnamed_0
Genes (7): F5, F2, F7, F8, F3, F9, ATP5PF
